Paper: PMC8601021
Gene lists read by software from the paper's tables and supplementary files (Rummagene). Names were converted to human gene symbols, whatever the organism studied; row order is not kept.

Column: v1.xml-Table_2-Unnamed_0
Genes (5): BAP1 VHL PBRM1 SETD2 KDM5C
